Paper: PMC4188713
Gene lists read by software from the paper's tables and supplementary files (Rummagene). Names were converted to human gene symbols, whatever the organism studied; row order is not kept.

Column: v1.xml-Table_I-GeneSymbol
Genes (16): ADAM8, BCL6, CCND2, CLCN7, ENTPD1, FUT8, IL16, IRAG2, IRF4, ITPKB, LMO2, MME, MYBL1, PIM1, PTPN1, TBP
